Paper: PMC5014539
Gene lists read by software from the paper's tables and supplementary files (Rummagene). Names were converted to human gene symbols, whatever the organism studied; row order is not kept.

Column: mtna201547x3.xlsx-Sheet1-Supplemental_Table_1
Caption: List of the 58 DNA damage and repair genes analyzed using a custom 384-well PCR array  Click here for additional data file
Genes (58): POLR2B, POLR2D, POLR2C, CCND3, WRN, MLH1, USP1, POLR2I, NFKB2, FANCL, UBC, RELB, RELA, PIAS1, POLR2E, CDK2, MRE11, SIRT7, CREBBP, NFKBIE, BLM, TP53, SLC35G6, BARD1, POLR2F, UBE2I, CCNE1, CSNK2A1, NFKB1, SAE1, PCNA, POLB, DDB2, SIRT3, SIRT2, NFKBIB, RANBP2, ATF1, XPC, H2AX, UBB, CSNK2A2, PRKDC, AKT1, XRCC5, POLR2J, PML, FANCD2, NFKBIA, SMC1A, MYC, RAD51, SUMO1, XRCC6, CHEK1, CCNA2, MDM2, UBA52
